Source: Rummagene, which extracts columns of genes from supplementary tables. Genes are given as human symbols even where the study used another organism, and not in the table's order.

Genes (63): BRCA1, CEBPA, CREB1, CTCF, E2F1, EBF1, ELF5, ELK1, ELK4, ESR1, ESR2, FEV, FOXA1, FOXC1, FOXD1, FOXF2, FOXI1, FOXL1, FOXO3, GABPA, HINFP, HLF, HNF1A, HNF1B, HNF4A, HOXA5, INSM1, IRF1, IRF2, JUN, MAX, MEF2A, NFATC2, NFE2L2, NFIL3, NFKB1, NFYA, NHLH1, NKX3-1, NR2F1, NR3C1, NR4A2, PBX1, PLAG1, PPARG, REL, RELA, REST, RREB1, RUNX1, SOX9, SP1, SPI1, SPIB, SRF, SRY, STAT1, TBP, TBXT, TEAD1, TFAP2A, TP53, USF1
Column: pone.0019470.s008.xls-RAD21_ESC_Motif_Detection-Motif_Name; pone.0019470.s008.xls-RAD21_EB_Motif_Detection-Motif_Name
Caption: peaks. With a cut-off p-value of 10e-5, we identified 15311 specific RAD21 binding sites (**Table S1**)  RAD21 binding sites in ESCs and EBs.(XLS)  Click here for additional data file

Genes (62): BRCA1, CEBPA, CREB1, CTCF, E2F1, EBF1, ELF5, ELK1, ELK4, ESR1, ESR2, FEV, FOXA1, FOXC1, FOXD1, FOXF2, FOXI1, FOXL1, FOXO3, GABPA, HINFP, HLF, HNF1A, HNF1B, HNF4A, HOXA5, INSM1, IRF1, IRF2, JUN, MAX, MEF2A, NFATC2, NFE2L2, NFIL3, NFKB1, NFYA, NHLH1, NKX3-1, NR2F1, NR3C1, NR4A2, PBX1, PLAG1, PPARG, REL, RELA, RREB1, RUNX1, SOX9, SP1, SPI1, SPIB, SRF, SRY, STAT1, TBP, TBXT, TEAD1, TFAP2A, TP53, USF1
Column: pone.0019470.s009.xls-Motif_enrichment-Unnamed_0
Caption: RAD21 binding sites that did not co-localize with CTCF in ESCs (Fig. 1A and **Table S2**)  Enrichment analysis of transcription factor binding motifs at RAD21 binding sites in ESCs and EBs.(XLS)  Click here for additional data file

Paper: PMC3093395
